Paper: PMC12602339 (part 1 of 2)
Source: Rummagene, which extracts columns of genes from supplementary tables. Genes are given as human symbols even where the study used another organism, and not in the table's order.

Column: 41388_2025_3595_MOESM8_ESM.xlsx-Sheet1-Table_S2_The_overlapped_genes_in_CGGA-325_CGGA-693_and_TCGA-LGG_GBM_subsets
Genes (133): ABCC3 ADAM12 AQP9 ARHGDIG BHLHA9 C6orf141 CABP1 CACNG3 CALY CAMK1G CARTPT CCK CCL20 CCL7 CD163 CD300E CHGA CHI3L1 CHRM1 CHRNA9 CKMT1A CLEC2L CLEC5A COL1A1 COL1A2 COL3A1 COL5A1 COL6A2 COL6A3 COL8A1 CPLX1 CPNE9 CRH CRYM CTXN3 CXCL6 DDN EIF4E1B EMX1 EREG F13A1 FAM163B FN1 FPR2 GABRA1 GABRD GABRG2 GALNT5 GPR6 GRIN1 HIPK4 HMGA2 HOXB4 HPCAL4 HRH3 IBSP IGFBP3 IL2RA IL6 IL7R IQSEC3 KCNJ4 KCNV1 KLK5 KLK7 KRT31 LIF LOX LRRC15 LRTM2 LTF LUM MARCO MEDAG MMP1 MMP19 MMP7 MXRA5 MYBPH NEFL NEFM NEUROD2 NEUROD6 NGB NNMT NPAS4 NRGN PACSIN1 PHYHIP PI3 PLA2G2A POSTN PRKCG PSD PTX3 PVALB RAB3A RBFOX3 RBP4 RIMS1 RTN4RL1 SAA1 SAA2 SERPINE1 SERTM1 SLC17A7 SLC30A3 SLC32A1 SLC6A7 SNAP25 SNCB SOCS3 SOHLH1 SPOCD1 SRPX2 STC1 SULT4A1 SYN1 SYNGR3 SYNPR SYT4 SYT5 TESPA1 TFPI2 TGFBI THBS1 TIMP1 TNFSF14 TREM1 VDR VIP VSNL1 WNT10B

Column: 41388_2025_3595_MOESM8_ESM.xlsx-Sheet1-Unnamed_1
Genes (137): ABCC3 ADAM12 APCDD1L AQP9 ARHGDIG BHLHA9 C6orf141 CABP1 CACNG3 CALY CAMK1G CARTPT CCK CCL20 CCL7 CD163 CD300E CHGA CHI3L1 CHRM1 CHRNA9 CKMT1A CLEC2L CLEC5A COL1A1 COL1A2 COL3A1 COL5A1 COL6A2 COL6A3 COL8A1 CPLX1 CPNE9 CRH CRYM CTXN3 CXCL6 DDN EIF4E1B EMX1 EREG F13A1 FAM163B FCGR2C FN1 FPR2 GABRA1 GABRD GABRG2 GALNT5 GPR6 GRIN1 HIPK4 HMGA2 HOXB4 HPCA HRH3 HTR5A IBSP IGFBP3 IL2RA IL6 IL7R IQSEC3 KCNJ4 KCNV1 KLK5 KLK7 KRT31 LIF LOX LRRC15 LRTM2 LTF LUM MARCO MEDAG MMP1 MMP19 MMP7 MXRA5 MYBPH NEFL NEFM NEUROD2 NEUROD6 NGB NNMT NPAS4 NRGN PACSIN1 PHYHIP PI3 PLA2G2A POSTN PRKCG PSD PTX3 PVALB RAB3A RBFOX3 RBP4 RIMS1 RTN4RL1 SAA1 SAA2 SERPINE1 SERTM1 SLC17A7 SLC30A3 SLC32A1 SLC6A7 SMIM43 SNAP25 SNCB SOCS3 SOHLH1 SPOCD1 SRPX2 STC1 SULT4A1 SYN1 SYNGR3 SYNPR SYT4 SYT5 TESPA1 TFPI2 TGFBI THBS1 TIMP1 TNFSF14 TREM1 VDR VIP VSNL1 WNT10B

Column: 41388_2025_3595_MOESM9_ESM.xlsx-Sheet1-Unnamed_1
Genes (996): AAGAB AAMDC AASDH ABAT ABCA1 ABCB4 ABCB8 ABLIM1 ACCS ACO2 ACSBG2 ACSL1 ACTR1A ACTR2 ACTR3 ACVR1 ACYP2 ADA2 ADAMTS16 ADAR ADD2 ADGRA1 ADGRL2 ADNP ADPGK ADRM1 AFAP1 AFF1 AGPAT1 AHCYL2 AK4 AKAP9 AKIRIN1 AKT1S1 ALDH7A1 ALPL AMOTL2 ANAPC13 ANAPC15 ANK2 ANK3 ANKRD6 ANKRD65 ANP32E ANXA11 AP3M2 AP4M1 AP5M1 APBA2 APC2 APH1A APPL2 ARF4 ARHGAP18 ARHGAP24 ARHGAP42 ARHGEF19 ARHGEF37 ARID2 ARID5A ARIH1 ARL16 ARL5B ARMC3 ASF1A ASMTL ATAD2 ATAT1 ATOH1 ATPAF2 AUH BAMBI BAZ1B BAZ2A BBS7 BCAT1 BCKDHA BCL9 BEND3 BEST3 BFSP1 BLOC1S4 BLZF1 BMPR2 BORCS6 BPNT2 BRINP2 BSDC1 BTBD3 BTD BTG1 BZW2 C11orf58 C12orf57 C12orf60 C16orf78 C19orf44 C1R C1orf232 C20orf96 C22orf39 C2CD3 C2CD4D C2CD5 C4orf46 C6orf132 CAAP1 CABYR CALD1 CALR3 CAMKV CAMTA1 CAPRIN1 CARHSP1 CBX1 CBY1 CCAR1 CCDC124 CCDC146 CCDC163 CCDC167 CCDC169 CCDC169-SOHLH2 CCDC171 CCDC172 CCDC174 CCDC88A CCDC92 CCL2 CCL26 CCN2 CCNG2 CCNJ CCPG1 CCT2 CD200 CD2BP2 CD300LB CDC14B CDC40 CDC45 CDC5L CDH10 CDH6 CDK12 CDK16 CDK5 CDK5R1 CDK5RAP2 CELF2 CELF3 CELSR3 CENPA CEP170 CEP250 CEP41 CEP57 CEP63 CER1 CFAP20 CFL1 CFLAR CHD6 CHD7 CHD8 CHMP4B CHMP7 CHN2 CIAO2A CIROZ CITED2 CLCF1 CLCN5 CLEC9A CLIC1 CLIP1 CLPB CNGA1 CNIH4 CNKSR3 CNN3 CNP CNPY1 CNR2 COPS7A COX8A CP CPA5 CPNE2 CPSF4L CPVL CRIPTO CRISPLD1 CSRNP2 CTH CTNND2 CTTNBP2NL CX3CL1 CYP4F11 CYTH2 DAAM1 DACH2 DACT3 DAGLB DAOA DCAF11 DCLK1 DCLRE1C DCSTAMP DDA1 DDX17 DDX20 DDX31 DDX3X DDX5 DDX59 DERA DGLUCY DHRS3 DHX32 DHX8 DICER1 DISP3 DLG2 DLX5 DNM1L DNM2 DNMBP DNMT3B DOCK4 DOCK9 DPH3 DPP3 DPP4 DPPA2 DPPA4 DRC10 DSE DST DTNA DUSP12 DYNLL1 DYRK1B E2F7 EEF1A1 EEIG1 EFCAB8 EGFR EGR3 EID3 EIF1AX EIF3F EIF4A2 EIF4E3 ELOVL5 EMC6 EMC9 EMID1 EMSY ENOPH1 ENOX2 EP300 EPB41L1 ERBB2 ERGIC2 ERICH6B ERMN ERV3-1 ERV3-1-ZNF117 ESR1 ESRP1 ESRRA ETFB ETFDH ETV1 ETV4 ETV6 EVI5L EXOC5 EXOSC2 EXOSC5 F11 F11R FAM120B FAM169A FAM181A FAM194C FAM220A FAM227A FAM76B FAT1 FBP1 FBRS FBXL19 FBXO40 FEM1A FEZ2 FGD4 FGD6 FGF1 FGF19 FGFR2 FILIP1L FLAD1 FMNL3 FNBP1L FOXN3 FOXO6 FOXP1 FRAT1 FRRS1L FSBP FUZ FXR1 FZD1 FZD2 G3BP1 G3BP2 GADD45A GADD45G GALNT8 GAS2L3 GBA1 GBF1 GCNT2 GDF3 GDF5 GDF9 GEMIN7 GET3 GFM2 GFRA1 GGH GHITM GID4 GIMAP5 GJA1 GLI2 GNA12 GOLGB1 GOLPH3L GPBP1 GPC2 GPR137 GPSM3 GRAMD2B GREB1 GRHL2 GRIN3A GRK6 GSN GSPT2 GSTCD GTF2H4 GTPBP2 GXYLT2 H2AZ2 H3-3B H4C14 H4C15 H4C9 HACL1 HAS3 HBP1 HDAC9 HEBP2 HEPACAM2 HES5 HES6 HESX1 HEXIM1 HEXIM2 HGS HIP1 HIP1R HK2 HLCS HLTF HMBOX1 HMGB1 HMGN1 HNRNPAB HNRNPC HNRNPDL HNRNPH3 HNRNPL HNRNPUL1 HOXA9 HOXB1 HPD HSPA13 HSPH1 ICE1 ID1 IER5L IFI16 IFIT3 IFRD1 IFT27 IFT80 IFTAP IGDCC3 IGF1 IGFBP2 IGSF9 IL17RD IL23A ILF2 ING4 INKA2 INSM1 INSYN2B INTS12 INTS9 IP6K2 IPO11 IPO4 IQCH IREB2 IRGQ ISL2 ITFG2 ITGB1 ITGB8 ITPRIP JAG1 JPT1 JUP KANSL1L KBTBD2 KCNIP4 KCNMB2 KCNN2 KCTD6 KDELR2 KDM1A KDM2A KDM3A KHDRBS1 KIF21A KIF3C KIFBP KLF17 KLF5 KLF7 KLHDC3 KLHL24 KLHL4 KLHL5 KMT2B KMT5A KMT5C KNL1 KNTC1 KRT8 KRTAP3-1 KXD1 LAMTOR2 LCOR LDAH LDB1 LGR6 LIFR LIMCH1 LIN28A LIN28B LINGO1 LLGL1 LMAN2L LMO4 LNX1 LPCAT4 LPP LRRC23 LRRC27 LRRIQ1 LRRTM3 LRRTM4 LSM3 LSM7 LTBP1 LTBR LYPD1 LYSMD3 MACROH2A1 MAD2L1BP MANSC1 MAP1B MAP2 MAP2K5 MAP3K9 MAPK14 MARCKS MAST4 MATCAP1 MBOAT2 MCCC1 MCM10 MCM7 MCTS1 MDK MEA1 MED12 MED19 MEF2C MEGF9 MEIG1 METTL9 MFSD6 MIDN MLEC MMACHC MMP10 MMRN1 MOSPD3 MRGPRX3 MRPL47 MRPS15 MRPS27 MRPS30 MS4A12 MSANTD4 MTDH MTF2 MTHFD1 MTUS1 MYL11 MYO1B MYO9A N4BP2L2 NADK NAIF1 NANOG NARF NASP NCBP1 NCLN NCOA4 NDE1 NDST1 NDUFB4 NDUFB5 NDUFS5 NDUFS7 NEBL NEDD9 NEK2 NELFCD NEMF NFASC NFE2 NFYA NHSL3 NIN NKIRAS1 NLGN1 NME7 NODAL NOL4 NOTCH1 NR2F1 NRARP NRCAM NRG1 NRL NSA2 NSMCE4A NSUN6 NTMT1 NTMT2 NUBP1 NUFIP2 NUP160 NUP214 OARD1 OAZ2 OBI1 ODF2 OGA OGT OLIG3 OR13C2 OSBPL1A OXNAD1 PACRGL PAG1 PAIP2 PALM2AKAP2 PANK2 PARP2 PAXBP1 PBDC1 PBLD PBX1 PCBP2 PCDHB13 PCDHB5 PCDHB8 PCDHGC4 PCSK4 PCYT1B PDCL PDE4B PDE4D PDIA4 PDP1 PDPN PELI1 PER2 PES1 PEX11G PGK1 PGM2L1 PHF5A PHLDB2 PIERCE2 PIF1 PIK3CA PIK3R3 PIMREG PIN4 PIPOX PITPNM2 PKNOX2 PLAGL1 PLCH1 PLEKHA5 PLEKHG1 PLEKHG2 PLPP2 PMEPA1 PNRC1 POLB POLDIP3 POLR1C POLR3E POU2F1 PPME1 PPP1R15A PPP1R16B PPP1R18 PPP1R2 PQBP1 PRCC PRDM14 PRICKLE1 PRKRIP1 PRM3 PROM1 PRR5L PRRC2B PRTFDC1 PSMB7 PSMD9 PSME3IP1 PTCD2 PTGS1 PTMA PTP4A1 PTPN12 PTPRD PTPRK PTPRZ1 PTRH2 PTX3 PWWP2A PWWP3A PXMP4 PYDC5 QPRT RAB11B RAB30 RAB34 RAB4B RAB5C RABGAP1L RAD23B RAD54B RAI14 RANBP1 RANBP10 RAP1A RAPGEF5 RASAL2 RASSF8 RBBP4 RBBP6 RBBP9 RBM22 RBM47 RBMX RBP1 RBPJ RCOR1 REEP6 REST RFFL RFX1 RFX4 RGPD1 RGPD2 RGS12 RGS3 RGSL1 RIF1 RIMBP2 RIMKLB RIOX1 RIPOR3 RND1 RNF167 RNF19A RNF213 RNF43 RNF44 RNFT2 RPA2 RPL15 RPL27 RPUSD4 RRAGA RRAGD RRBP1 RSF1 RSPH14 RSPRY1 RTBDN RTN4 RTRAF SACS SALL2 SAPCD2 SASH1 SAXO1 SCNN1A SCOC SDCCAG8 SDHD SEL1L SENP8 SEPTIN9 SERPINB6 SET SFPQ SFRP2 SGMS2 SH3GL3 SHF SHROOM3 SINHCAF SIRAL1 SIRT4 SIX2 SLAIN1 SLC10A2 SLC12A7 SLC16A13 SLC25A11 SLC25A25 SLC25A36 SLC2A11 SLC2A14 SLC2A4 SLC33A1 SLC35G3 SLC35G4 SLC3A2 SLC4A2 SLC4A7 SLC6A9 SLC7A11 SLC7A5 SLCO4C1 SLCO5A1 SLFN12 SMAD3 SMARCA2 SMARCB1 SMC3 SMC4 SMIM14 SNAPC3 SNRPN SNX16 SNX27 SOD2 SOX15 SOX5 SOX6 SP5 SPAG4 SPAG9 SPATA12 SPEM1 SPHK1 SPHK2 SPIC SPPL2B SPRING1 SPRY4 SPTBN1 SRPRA SRRM4 SRSF7 ST18 ST6GAL1 ST7 STAG3 STAU2 STK32C STMN1 STOX2 STRADB SUCLA2 SUFU SYBU SYNCRIP SYNGR4 SYNPO2 SYTL2 TACC2 TAGLN3 TAL1 TAX1BP3 TBC1D10B TBC1D16 TBC1D17 TBC1D31 TBC1D9 TCF20 TCF4 TCF7L2 TCHP TCN2 TES TESK2 TFDP2 TGIF1 THAP2 THEM4 TIA1 TIAL1 TIMM17B TIMP4 TINAGL1 TJP2 TLE3 TLX3 TMCC1 TMEFF1 TMEM132A TMEM220 TMEM33 TMPRSS7 TMT1A TMUB2 TMX2 TNC TNFRSF21 TNRC18 TOMM40 TOMM40L TPCN1 TRAK2 TRDMT1 TRIB1 TRIM22 TRIM38 TRMT2A TRPM3 TSGA10IP TSLIG1 TSNAXIP1 TSPAN13 TSPAN19 TSPYL4 TSTD2 TTC39B TTF2 TTI2 TUBB TUT1 TUT7 UBE2T UBQLN4 UBR2 UBTD2 UFD1 UFSP2 UGT1A6 UQCRQ USP44 USP53 USP54 USPL1 VANGL2 VAPB VASH2 VCPKMT VENTX VEZT VGF VMP1 VOPP1 VPS50 WARS1 WASF1 WBP11 WBP1L WDFY2 WDPCP WDR33 WDR36 WDR49 WDR74 WFDC8 WLS WNT5B WTAP XAB2 XPC YEATS2 YIPF3 YJU2B YLPM1 YWHAG YWHAQ ZBED5 ZBTB18 ZBTB20 ZBTB26 ZBTB38 ZBTB40 ZBTB45 ZBTB6 ZCCHC12 ZCCHC14 ZCCHC8 ZDHHC5 ZFAND3 ZFAND6 ZFC3H1 ZFHX2 ZFYVE1 ZHX3 ZIK1 ZMAT2 ZNF101 ZNF106 ZNF140 ZNF180 ZNF195 ZNF197 ZNF202 ZNF250 ZNF253 ZNF254 ZNF268 ZNF273 ZNF277 ZNF286A ZNF292 ZNF3 ZNF304 ZNF318 ZNF335 ZNF343 ZNF358 ZNF37A ZNF428 ZNF469 ZNF474 ZNF506 ZNF524 ZNF532 ZNF548 ZNF576 ZNF593 ZNF608 ZNF627 ZNF649 ZNF668 ZNF737 ZNF763 ZNF775 ZNF8 ZNF84 ZNF85 ZNF92 ZSCAN10 ZSCAN12 ZSCAN18 ZSCAN2 ZSCAN31 ZSCAN9 ZSWIM4

Column: 41388_2025_3595_MOESM9_ESM.xlsx-Sheet1-Unnamed_2
Genes (2063): AAAS AACS AADAT AASDHPPT ABCA1 ABCB8 ABCE1 ABCF2 ABCF3 ABHD16A ABHD17B ABHD18 ABHD2 ABL1 ABRAXAS1 ACAT2 ACBD4 ACIN1 ACO2 ACOT7 ACSL3 ACSS1 ACTB ACTMAP ACTN1 ACTN3 ACTR5 ADAM22 ADAMTSL1 ADAR ADK ADM ADPGK AGAP3 AGBL3 AGBL5 AGPAT1 AGPAT4 AHCTF1 AHSA1 AIMP1 AJUBA AK6 AK9 AKAP13 AKAP3 AKAP6 AKIRIN1 AKIRIN2 AKR1B1 AKT1S1 ALDH16A1 ALG10 ALG3 ALG5 ALKBH7 ALS2 AMACR AMD1 AMOT ANAPC10 ANAPC15 ANAPC5 ANG ANGEL2 ANK2 ANK3 ANKFN1 ANKHD1 ANKHD1-EIF4EBP3 ANKMY2 ANKRD11 ANKRD12 ANKRD24 ANKRD28 ANKRD34A ANKRD37 ANKRD50 ANKS3 ANO6 ANP32E ANXA2 ANXA5 AOAH AOPEP AP1B1 AP2A1 AP3D1 AP3M1 AP3M2 AP5M1 APAF1 APBB2 APEH APELA APEX1 APLP1 APOM APPL2 ARB2A ARHGAP1 ARHGAP25 ARHGEF17 ARHGEF26 ARID1A ARID4A ARIH2 ARL13B ARMC5 ARMH4 ARNT ARPC5L ARPIN ARPIN-AP3S2 ARRB2 ARRDC3 ASAP1 ASF1B ASH2L ASL ASNS ATAD2 ATF2 ATF4 ATF5 ATF6 ATF7IP ATG10 ATG16L1 ATG3 ATP11A ATP13A4 ATP1A1 ATP1B1 ATP2C1 ATP5F1A ATP5F1B ATP5PO ATP6V0C ATP6V1A ATP6V1G2 ATRAID AUTS2 AXIN2 B2M B3GALNT2 BABAM1 BACH2 BAG6 BANP BAZ2B BBIP1 BBS9 BCAR3 BCAS3 BCAT1 BCL2L1 BCLAF1 BCO1 BFSP1 BHLHE40 BICD2 BIVM BLOC1S6 BMF BNIP2 BORCS7 BORCS8 BRCA1 BRD2 BRD8 BRIX1 BRMS1L BSCL2 BSDC1 BSG BTBD3 BTF3 BTF3L4 BTN3A1 BUD23 BUD31 BYSL BZW1 BZW2 C10orf143 C11orf24 C12orf57 C12orf76 C19orf38 C1GALT1 C1QTNF2 C2orf15 C2orf42 C6orf52 C6orf62 C7orf25 C8orf76 C9orf43 C9orf85 CAAP1 CAB39L CABLES1 CACUL1 CALCOCO1 CALM1 CALM2 CALU CAMK2D CAMSAP2 CAND1 CAPRIN1 CARD10 CARF CARM1 CARS2 CBLB CBLL1 CBR4 CBX1 CBX2 CBX3 CBX8 CBY1 CCDC107 CCDC12 CCDC124 CCDC127 CCDC14 CCDC171 CCDC18 CCDC191 CCDC28A CCDC40 CCDC43 CCDC47 CCDC7 CCDC71L CCDC88C CCDC9 CCDC90B CCDC97 CCN1 CCN2 CCNB2 CCND1 CCND3 CCNG2 CCNL1 CCNT1 CCNT2 CDC14A CDC23 CDC25C CDC40 CDC42EP4 CDC42SE1 CDC45 CDC50A CDC5L CDCA2 CDCA3 CDCA7 CDCA7L CDH2 CDH3 CDH9 CDK1 CDK19 CDK2AP2 CDK4 CDK8 CDV3 CEBPZ CELSR1 CENPA CENPO CENPP CENPT CENPU CEP120 CEP170 CEP350 CEP41 CEP70 CEP89 CEP95 CERS5 CFAP418 CFDP1 CGGBP1 CHCHD3 CHCHD6 CHD2 CHD9 CHEK1 CHEK2 CHMP7 CHP1 CHRNB1 CIAO2A CIC CIMIP6 CIP2A CKS1B CLASP1 CLCN3 CLDN7 CLHC1 CLIC1 CLIP1 CLK1 CLN3 CLNS1A CLP1 CLPP CLSPN CMC1 CMKLR2 CMSS1 CNBD2 CNEP1R1 CNNM2 CNOT1 CNOT12 CNOT3 CNOT7 CNOT8 CNOT9 CNPY2 CNTN1 COA1 COA6 COBLL1 COG1 COG2 COL17A1 COMMD3 COPB2 COPS3 COPS7A COQ7 CORO7 COX15 COX20 COX5B COX7C CP CPEB4 CPSF6 CRACDL CRAMP1 CRCP CREB3 CREB3L4 CREBZF CREM CRIPTO CRISPLD1 CRKL CRNKL1 CRTC2 CRY2 CRYZ CS CSNK2A1 CSRP1 CTDNEP1 CTH CTNNBIP1 CTNS CUEDC1 CUL2 CUTA CUTC CXCR4 CXXC1 CXXC4 CYB561A3 CYB5D1 CYLD CYP4F11 CYTH1 CYTH2 DAB1 DAD1 DAPK3 DAXX DAZAP1 DCAF11 DCP1B DCT DCTN1 DCTN5 DCUN1D3 DCUN1D4 DCX DCXR DDB2 DDIAS DDIT4 DDOST DDR1 DDX10 DDX11 DDX18 DDX39B DDX3X DDX41 DDX42 DDX5 DDX60 DECR1 DENND2B DEPDC4 DESI2 DET1 DGCR8 DGKA DHFR2 DHPS DHX36 DHX38 DIAPH1 DIAPH3 DIRAS2 DKK1 DKK2 DLG3 DLG4 DMAC2 DMXL1 DNAAF10 DNAAF19 DNAAF4 DNAH2 DNAI7 DNAJA3 DNAJB1 DNAJB12 DNAJB2 DNAJB4 DNAJB9 DNAJC1 DNAJC14 DNAJC30 DNASE2 DNM2 DOCK4 DOHH DOLPP1 DOP1B DPAGT1 DPH3 DPP3 DPP9 DPYSL2 DPYSL3 DRAM1 DRC1 DRC10 DRC3 DRC9 DRG1 DRG2 DSC2 DSCC1 DTD2 DTL DUSP10 DUSP11 DUSP16 DUSP19 DUSP6 DXO DYNC1I2 DYNLL1 DYRK1B DYRK2 DZIP3 E2F3 E2F7 EBAG9 EBF1 ECHDC1 ECT2 EDEM3 EDIL3 EEA1 EEF1A1 EEF1E1 EEF2 EEIG1 EFCAB7 EFHC1 EFTUD2 EGF EGFR EGLN3 EHBP1 EHD3 EIF1 EIF2AK3 EIF2B5 EIF2D EIF2S2 EIF3B EIF3H EIF3K EIF3M EIF4A2 EIF4A3 EIF4B EIF4ENIF1 EIF4H EIF5A ELAVL2 ELF3 ELOVL4 ELP5 ELP6 EMC4 ENAH ENC1 ENGASE ENOPH1 ENOX2 ENPP2 ENSA EPB41L1 EPB41L2 EPB41L4A EPC1 EPC2 EPDR1 EPRS1 EPS8 ERC1 ERCC1 ERCC3 ERCC6 ERCC6L2 ERH ERI2 ERLIN2 ERP44 ERVK3-1 ESCO2 ESYT1 ETFBKMT ETFDH ETNK2 ETV4 ETV6 EVI5L EXD1 EXOSC3 EXOSC4 EXOSC8 EXPH5 EYA1 FAAP24 FADS1 FADS2 FAF2 FAHD1 FAM111B FAM117A FAM133B FAM13C FAM161A FAM168A FAM168B FAM169A FAM174A FAM174B FAM177A1 FAM181A FAM187A FAM193A FAM222A FAM47E FAM53C FANCC FAR1 FARP1 FBXL19 FBXL5 FBXL6 FBXO11 FBXO15 FBXO16 FBXO28 FBXO45 FBXO8 FBXO9 FBXW7 FCSK FDPS FDXR FEM1A FEN1 FER FERMT1 FGD6 FGF3 FGFBP3 FIG4 FIZ1 FKBP14 FKBP2 FKBP3 FKBP7 FKBP8 FKBPL FLAD1 FLVCR1 FMC1 FMC1-LUC7L2 FMN1 FMN2 FNDC3B FOS FOSB FOXM1 FOXN2 FOXN3 FOXP2 FOXP4 FREM2 FUZ FXR2 FYTTD1 FZR1 G3BP1 G3BP2 GABARAP GABRB3 GALNT6 GANC GAPDH GAR1 GARS1 GAS1 GATAD2B GATB GDE1 GDF9 GFPT2 GINM1 GLCE GLI3 GLIS3 GLRX5 GLUL GMPR2 GNAL GNB2 GNL3 GOLGA1 GOLGA5 GOLGB1 GOLPH3 GOLT1B GON4L GORASP2 GOSR2 GPATCH2L GPATCH4 GPBP1 GPC6 GPM6A GPNMB GPR141 GPR160 GPR19 GPR63 GPSM2 GPX8 GRB2 GREB1L GRHL3 GSK3A GSTCD GTF2A1 GTF3C5 GTPBP1 GTPBP8 GUCD1 GUF1 GYS1 H1-4 H2AC11 H2AC21 H2AC4 H2AC7 H2AC8 H2BC11 H2BC5 H2BC7 H2BC8 H3-3A H3C6 H4C2 H4C3 H4C5 HACD2 HADHA HADHB HAGH HAPSTR1 HAUS6 HBP1 HDAC4 HDAC7 HDGFL2 HDHD5 HDIP1 HDLBP HEATR1 HECTD1 HEG1 HELLS HELQ HES2 HEXIM1 HGH1 HHEX HIBADH HINT2 HINT3 HIPK1 HMBOX1 HMBS HMG20A HMGA2 HMGB1 HMGB2 HMGCL HMGCR HMGN4 HNRNPA0 HNRNPA1 HNRNPA2B1 HNRNPD HNRNPH1 HNRNPL HNRNPU HNRNPUL1 HOXA1 HOXA7 HOXC13 HSCB HSD11B1L HSD17B12 HSDL2 HSP90B1 HSPA1B HSPA5 HSPA8 HSPA9 HSPD1 HSPE1 HSPE1-MOB4 HSPH1 HUWE1 HYAL2 HYCC1 HYCC2 HYOU1 ID1 ID2 IDH1 IDH3B IER2 IFI16 IFRD1 IFT20 IFT22 IFT52 IFT57 IFT88 IGF1 IGF1R IGF2BP2 IGF2BP3 IGFBP2 IGFLR1 IGSF8 IGSF9 IKBIP IL1RAP IL23A IL4I1 ILF2 ILF3 IMMT IMPG1 ING1 ING3 INO80 INO80C INO80D INSM1 INSYN2B INTS1 INTS10 INTS12 INTS2 INTS9 INTU INVS IP6K2 IRF1 ISL2 ISY1 ISY1-RAB43 ITFG1 ITGB3BP ITGB8 ITPK1 ITPR3 ITPRID1 ITPRIP IWS1 JARID2 JMJD1C JMY JPT1 JSRP1 JUND JUP KARS1 KAT5 KAT6B KAT7 KATNB1 KBTBD2 KBTBD3 KCNAB1 KCNF1 KCNK1 KCTD10 KCTD13 KCTD9 KDM2B KDM3A KDM4B KDM4C KDM8 KDSR KERA KHSRP KIAA0586 KIAA0753 KIF1B KIF20A KIF20B KIF21A KIFC1 KLF11 KLF4 KLHDC10 KLHL22 KLHL24 KMO KMT2A KMT2B KMT5A KMT5B KMT5C KPNA3 KRR1 KRT15 KRT80 KRTAP3-1 KXD1 L3MBTL3 LACTB2 LAMTOR2 LANCL2 LARP1 LARP4 LASP1 LBH LCA5 LCMT2 LDHA LDLR LEMD1 LEMD3 LENG1 LETM2 LGALS8 LIAS LIAT1 LIMCH1 LIN54 LIPG LMAN2L LMBRD2 LMNA LMO4 LMO7 LNX2 LOC122526780 LONRF1 LPCAT4 LPIN2 LPIN3 LPP LRIG1 LRP10 LRP2BP LRP6 LRRC1 LRRC28 LRRC40 LRRC41 LRRC49 LRRC51 LRRC8B LRRC8C LRRTM3 LSG1 LTA4H LUM LYRM1 LYRM2 LYRM7 MACC1 MACF1 MAD1L1 MAEA MAIP1 MALSU1 MAN2C1 MANEA MAP1B MAP3K11 MAP3K14 MAP3K3 MAP3K9 MAP4K1 MAPDA MAPK10 MAPKAPK5 MAPKBP1 MAPT MARCHF7 MARCKS MARS1 MASP1 MAT2B MATCAP2 MATR3 MBD6 MBOAT7 MBTD1 MCCC2 MCEE MCL1 MCM6 MCRIP2 MDH1B MED11 MED12 MED18 MED19 MED20 MED23 MED24 MED25 MED26 MED29 MED8 MEF2C MEIS1 MEIS2 MEN1 MEPCE METTL13 METTL26 METTL4 MEX3A MEX3C MFGE8 MFN2 MFSD11 MFSD8 MGAT1 MGME1 MGST3 MICAL1 MICAL2 MICOS13 MICU2 MID1 MIDN MINDY1 MINDY2 MISFA MLEC MMAB MMADHC MND1 MNT MOB1B MOB4 MON2 MORF4L1 MOSPD3 MPDU1 MPHOSPH10 MPND MPV17 MPV17L2 MRAS MRO MROH8 MRPL11 MRPL24 MRPL34 MRPL35 MRPL39 MRPL50 MRPL51 MRPS11 MRPS12 MRPS18B MRPS18C MRPS22 MRPS23 MRPS27 MRPS31 MRRF MSANTD3 MSH5 MSL2 MSL3 MSMO1 MSTO1 MTAP MTERF1 MTF1 MTG1 MTHFD1L MTMR4 MTMR9 MTOR MTPN MTR MTTP MTX1 MVB12A MVK MXD3 MYADM MYBL1 MYC MYCBP MYH14 MYH9 MYNN MYO10 MYO1E MYO9A MYORG MZF1 MZT2A NAA35 NAA38 NAA50 NAALADL2 NAB2 NACC1 NAGK NAIF1 NAPA NBAS NBEAL2 NBN NBPF1 NBR1 NCAPD2 NCBP1 NCK1 NCLN NCOA3 NCOA4 NCOA7 NDC80 NDST4 NDUFA11 NDUFAF4 NDUFAF7 NDUFAF8 NDUFB10 NDUFB3 NDUFB9 NDUFS2 NDUFS7 NDUFV3 NECTIN1 NECTIN3 NEDD8 NEDD8-MDP1 NEDD9 NEK2 NEK8 NELFA NELFE NEMF NEMP1 NEU1 NFATC4 NFE2L1 NFKBIL1 NFKBIZ NFYA NHP2 NICN1 NIPA2 NKAPD1 NLGN1 NLGN2 NLK NME4 NOL3 NOL8 NOLC1 NOP10 NOP9 NPHS1 NR1D1 NR1D2 NR1H2 NR2F1 NR4A2 NRBP1 NRDC NREP NRF1 NRG1 NRP1 NRP2 NRXN3 NSUN3 NSUN6 NT5C3A NTPCR NUCLEOLIN NUDCD1 NUFIP2 NUMA1 NUP107 NUP160 NUP37 NUP43 NUP62 NUP88 NUSAP1 NUTM1 NVL NXN NXPE3 OARD1 OAS1 OAZ1 ODR4 OGA OIP5 OLFML3 OMD ORMDL2 OS9 OSBP OSGEPL1 OSGIN2 OTUD4 OTUD5 OXNAD1 OXSR1 PABPC1 PACSIN2 PAF1 PAFAH1B3 PAFAH2 PAK1 PALB2 PALLD PAN2 PANK2 PANK3 PANX1 PAQR4 PARP16 PARP2 PARPBP PARS2 PARVG PATL1 PATZ1 PBLD PBRM1 PBX1 PCBP1 PCBP3 PCDH18 PCDHGC4 PCLAF PCLO PCM1 PCNA PCNP PCNX3 PCNX4 PCSK1 PCSK4 PCYT1B PDAP1 PDCD10 PDCD2 PDCD7 PDE4D PDE7A PDHB PDK1 PDLIM5 PEAK1 PER1 PEX1 PEX13 PEX39 PEX5 PFDN4 PFDN5 PFN2 PGP PGRMC2 PHAX PHF1 PHF12 PHF14 PHF5A PHIP PHLDA1 PHLDB2 PHLPP1 PI4KB PIF1 PIGF PIGG PIGL PIGN PIGO PIGV PIH1D1 PIH1D2 PIK3C2A PIK3R2 PIMREG PIP4P1 PIPOX PJA2 PKM PKMYT1 PKNOX1 PLAA PLCXD2 PLEKHA8 PLEKHG2 PLEKHJ1 PLK3 PLOD3 PLPP5 PLXNB1 PMVK PNISR PNKD PNO1 PNPLA8 POC1B POGLUT2 POLDIP2 POLDIP3 POLE3 POLG POLQ POLR1C POLR1D POLR1G POLR2A POLR2H POLR3B POLR3C POLR3K POU2F1 POU3F2 PPAN PPAN-P2RY11 PPFIBP1 PPM1B PPM1G PPM1H PPME1 PPP1R10 PPP1R12C PPP1R13L PPP1R3F PPP2R3C PPP2R5B PPP2R5E PPP4R3A PPP6R1 PPRC1 PPT1 PQBP1 PRAG1 PRC1 PRDM1 PRDM10 PRDX1 PREB PRIM2 PRKCH PRKRA PRKRIP1 PRMT1 PRMT5 PRMT8 PRORP PRPF31 PRPF4 PRPF40A PRR11 PRR14L PSMA1 PSMA4 PSMB1 PSMB3 PSMB5 PSMD3 PSMD4 PSMD8 PSMD9 PSME2 PSMG4 PSPH PTHLH PTK2 PTK2B PTPA PTPN13 PTPN14 PTPN23 PTPRB PTPRG PTPRO PTPRR PTRHD1 PUS7L PUSL1 PWP1 PWWP2A PXYLP1 PYROXD1 PYROXD2 QARS1 QPCTL QTRT1 R3HDM1 RAB11B RAB14 RAB18 RAB19 RAB1A RAB23 RAB2B RAB35 RAB38 RAB3C RAB4B RAB5IF RAB8B RABAC1 RABEP2 RAC1 RACGAP1 RAD1 RAD17 RAD21 RAD23B RAD51B RAD52 RAD54L RAF1 RAP1B RAP2B RBBP4 RBBP5 RBBP6 RBBP9 RBM10 RBM26 RBM39 RBM48 RBM4B RBM6 RBM8A RC3H2 RCE1 RCOR1 RCOR3 REC8 RECQL REEP6 RELCH RESF1 REV3L RFX1 RFX2 RFX3 RFX5 RFXANK RGS2 RGS20 RHOBTB3 RHOF RHOJ RIOK1 RIOX1 RIPOR3 RITA1 RLF RMI1 RNASE4 RNASEH1 RNF111 RNF115 RNF157 RNF167 RNF187 RNF220 RNF26 RNF31 RNF34 RNF38 RNF43 RNF44 RNF5 RNPS1 ROBO1 RPAIN RPL13A RPL18A RPL21 RPL22L1 RPL23 RPL23A RPL27A RPL32 RPL35 RPL35A RPL36 RPL37 RPL37A RPL39L RPL41 RPL5 RPL6 RPL7L1 RPL9 RPLP1 RPLP2 RPN2 RPP30 RPP38 RPRD2 RPS17 RPS23 RPS24 RPS26 RPS27A RPS6 RPS6KB1 RPS6KB2 RPS8 RPUSD4 RRAGA RRM2B RSPH3 RSPH4A RSRC1 RTF2 RTKN RTN4 RTP1 RUBCN RUFY1 RUVBL2 RXRB S100A11 S100A2 SAAL1 SACM1L SAFB SAFB2 SALL2 SARS2 SASH1 SAT1 SCAF11 SCAP SCFD1 SCYL2 SCYL3 SDC1 SDC2 SDCCAG8 SDE2 SDHAF3 SDHB SEC14L5 SEC23B SEC24A SEC31A SEC61G SELENOM SELENOP SEM1 SEMA3A SEMA3C SEMA4C SEMA6A SENP2 SENP5 SEPTIN10 SEPTIN2 SERF2 SERINC3 SERP1 SERPINI1 SESN1 SETD1A SETD4 SETD5 SETDB2 SETMAR SF3A2 SF3B2 SFPQ SFR1 SFXN5 SGK1 SGK3 SGMS2 SGTA SH3BP4 SH3GL3 SHC1 SHC4 SHISA5 SHOC2 SHPK SHROOM3 SHTN1 SIN3A SIRAL1 SIRT1 SIVA1 SIX5 SKA2 SKAP2 SKP1 SKP2 SLC11A2 SLC16A7 SLC17A5 SLC1A3 SLC25A11 SLC25A23 SLC25A25 SLC25A45 SLC2A8 SLC35B1 SLC35D1 SLC35F2 SLC37A4 SLC39A1 SLC39A3 SLC39A7 SLC39A9 SLC3A2 SLC44A1 SLC4A8 SLC52A2 SLC60A2 SLC61A1 SLC7A11 SLCO5A1 SLFN13 SLFN5 SLMAP SLTM SLU7 SMAD1 SMAD6 SMARCA2 SMARCAD1 SMARCD1 SMARCE1 SMC3 SMC6 SMG7 SMG8 SMIM13 SMU1 SNAI2 SNAPIN SND1 SNRNP200 SNRNP27 SNRNP70 SNRPA SNRPD2 SNRPD3 SNRPE SNRPF SNRPG SNUPN SNX1 SNX13 SNX15 SNX16 SNX24 SNX5 SNX8 SOCS5 SOSTDC1 SOWAHC SOX14 SOX15 SOX2 SOX6 SP1 SP3 SP4 SP8 SPAG7 SPAG9 SPECC1 SPG7 SPOP SPSB4 SPTAN1 SPTLC1 SPTY2D1 SRA1 SRF SRPRB SRRM1 SRSF1 SRSF10 SRSF11 SRSF2 SRSF3 SRSF6 SRSF7 SS18L2 SSBP1 SSH2 ST20-MTHFS STAG1 STAP2 STARD7 STAT3 STIP1 STK11IP STK35 STK40 STMN1 STRN STRN3 STT3A STX18 STX7 STXBP3 STYK1 STYX SUB1 SUCO SUGT1 SUN1 SUPT16H SWSAP1 SYBU SYF2 SYNCRIP SYS1 SYT1 SYT12 SYTL2 SYVN1 SZT2 TAF13 TAF5 TAF6 TAF9 TAGLN3 TANGO6 TANK TARS1 TATDN1 TBC1D1 TBC1D16 TBC1D17 TBC1D31 TBC1D9 TBCK TBK1 TBL3 TBP TBPL1 TBXAS1 TCAF1 TCF12 TCF7L2 TCN2 TCP11L1 TCTN1 TCTN3 TDG TECR TEDC1 TEF TENM2 TENT2 TENT5C TEPSIN TFAP2A TFB1M TFE3 TFPT TGIF1 TGS1 THAP1 THAP10 THAP11 THAP2 THAP5 THAP6 THAP8 THAP9 THBS2 THBS3 THBS4 THEM4 TIA1 TIGD3 TIMM13 TIMM17B TIMM21 TIMM44 TIMM9 TIPIN TJP2 TK1 TK2 TLE3 TLE4 TLE6 TLN1 TLN2 TM2D1 TMBIM4 TMED1 TMED2 TMEM138 TMEM141 TMEM182 TMEM218 TMEM230 TMEM242 TMEM256 TMEM258 TMEM259 TMEM33 TMEM39A TMEM44 TMEM45A TMEM68 TMEM69 TMEM87A TMPO TMPRSS4 TMSB10 TMSB4X TMX2 TNFAIP1 TNIK TNRC6B TNRC6C TOB2 TOM1L2 TOMM40 TOP1 TOP2B TOR1AIP1 TOR2A TOX4 TP53 TP53INP2 TPCN1 TPD52 TPD52L2 TPP2 TPR TPRA1 TRA2B TRABD2A TRAF4 TRAF7 TRAFD1 TRAIP TRAPPC8 TRDMT1 TRIB1 TRIM24 TRIM29 TRIM35 TRIM36 TRIM39 TRIM45 TRIM59 TRIQK TRMO TRMT1 TSC22D4 TSEN34 TSGA10 TSLIG1 TSPAN18 TTC14 TTC19 TTC32 TTC7A TTC8 TTF2 TTI2 TTYH3 TUBA1A TUBA1B TUBB2B TUBD1 TUBE1 TUFT1 TUT1 TXLNG TXNDC12 TXNDC17 TXNL4B TXNRD1 TYW1 TYW5 U2SURP UACA UBA1 UBAP2 UBAP2L UBC UBE2E3 UBE2I UBE2M UBE2Q2 UBE2R2 UBE2S UBE2Z UBE4B UBP1 UBQLN4 UBR4 UBXN2B UBXN4 UFC1 UFD1 UFM1 ULBP3 UMODL1 UNC13B UNC80 UNG UQCC6 USF1 USO1 USP1 USP22 USP30 USP32 USP37 USP45 USP48 USP5 USP53 USP54 USPL1 UTP18 UTP23 UXS1 VANGL2 VCAN VCP VDAC2 VEPH1 VEZT VIPAS39 VMA12 VMAC VMP1 VPS26A VPS33A VPS36 VPS37A VPS41 VPS45 VPS72 VRTN VTA1 WASF1 WASL WBP2 WDR43 WDR5 WDR54 WDR6 WDR62 WDR7 WDR89 WFIKKN1 WHAMM WHR1 WWTR1 XPO7 XRN2 XXYLT1 YAE1 YAP1 YBX1 YBX3 YIPF3 YJU2B YPEL5 YTHDF2 YWHAZ ZBED11 ZBED5 ZBTB10 ZBTB14 ZBTB18 ZBTB20 ZBTB35 ZBTB7B ZBTB8B ZBTB9 ZC3H12C ZC3H15 ZC3H7B ZCCHC7 ZCCHC8 ZCWPW1 ZDHHC1 ZDHHC24 ZDHHC5 ZER1 ZFAND3 ZFAND5 ZFAND6 ZFAT ZFC3H1 ZFP1 ZFP36L1 ZHX3 ZIC1 ZKSCAN5 ZMYND8 ZNF101 ZNF121 ZNF133 ZNF140 ZNF143 ZNF181 ZNF184 ZNF189 ZNF20 ZNF202 ZNF217 ZNF219 ZNF24 ZNF260 ZNF277 ZNF292 ZNF331 ZNF335 ZNF33A ZNF408 ZNF416 ZNF436 ZNF44 ZNF444 ZNF460 ZNF48 ZNF484 ZNF490 ZNF503 ZNF514 ZNF521 ZNF524 ZNF527 ZNF532 ZNF548 ZNF551 ZNF555 ZNF559 ZNF559-ZNF177 ZNF561 ZNF565 ZNF581 ZNF589 ZNF608 ZNF614 ZNF622 ZNF687 ZNF692 ZNF701 ZNF706 ZNF713 ZNF721 ZNF749 ZNF770 ZNF775 ZNF778 ZNF780A ZNF793 ZNF8 ZNF804A ZNF839 ZNF846 ZNF865 ZNF875 ZNF892 ZNFX1 ZNHIT1 ZNRD2 ZNRF1 ZNRF3 ZRANB3 ZSCAN2 ZSCAN20 ZSCAN23 ZSCAN31 ZSCAN5A ZSWIM4 ZSWIM7
